Gene lists read by software from the paper's tables and supplementary files (Rummagene). Names were converted to human gene symbols, whatever the organism studied; row order is not kept.

Genes (177): BCL6 RUNX2 KLF10 RELB RARA SREBF1 MAFA OSR2 NFE2L2 MAFF RORA NFIX EHF TWIST1 BACH2 SP3 MYBL2 KLF7 TBX3 USF1 NR2F1 EBF1 JDP2 SP5 JUND PATZ1 SPI1 CREB3 MEF2B MAFK TEAD1 GATA2 KLF17 RARG EGR1 RFX3 IRF7 MLX PRDM1 NR2F6 PRDM9 HOXC10 REST PRDM4 GLI2 HES1 NR3C2 ZBTB14 TCF7L1 PPARG SOX18 POU2F2 ZKSCAN3 KLF4 TFAP2E KLF9 ZBTB7C LEF1 TFE3 TFDP1 CLOCK FOS EGR2 HIC2 RXRB NFIB HOXC9 PBX3 MLXIPL HIF1A USF2 MAFG NFKB1 STAT1 TCF7L2 NR3C1 TGIF2 SREBF2 YY2 MAF GLIS3 KLF16 MAX FOXK1 IRF2 ZBTB7A ZBTB33 ELF3 PROX1 ELF2 GATA4 NFKB2 SNAI2 GATA6 HEY2 GLI3 MXI1 BACH1 MTF1 TGIF1 NFIC JUNB CREB1 HINFP E2F1 FOXP1 PPARD GLIS1 NR4A2 ETS1 TFAP4 ESR1 HOXB9 ZFP57 ZEB1 ONECUT2 IRF9 KLF5 NR1D1 E2F3 E2F7 FOSL2 TCF3 VEZF1 NR1D2 MYC SP4 PKNOX2 EGR3 PKNOX1 CREB3L4 ZBTB6 GLIS2 NR6A1 E2F4 REL HOXD10 KLF15 CEBPD SP2 ZKSCAN5 BCL6B MSANTD3 MZF1 E2F8 HSF1 IRF3 SMAD2 HES6 PBX1 SOX4 PLAGL2 HEY1 RFX1 ZBTB7B SP1 THAP1 SRF ESR2 TCF7 E2F6 NFATC2 MNT KLF11 ZFP14 JUN RFX5 TCF12 KLF12 RFX2 CTCF MAZ E2F2 ATF6 RELA TCF4 PBX2
Column: pnas.2411977122.sd03.xlsx-TFmotifs_FshBReg-TF_symbol

Genes (31): SRSF11 PCBP2 RBM25 FUBP3 TRA2A PCBP4 RC3H1 TAF15 NOVA1 FUBP1 KHSRP HNRNPA0 PCBP1 PUF60 RBM45 EWSR1 ILF2 PTBP3 PABPN1L HNRNPA2B1 HNRNPL RBM6 SRSF9 IGF2BP2 MSI1 HNRNPF HNRNPH2 NUP42 CNOT4 UNK HNRNPK
Column: pnas.2411977122.sd03.xlsx-RBPmotif_FshBReg-RBP_symbol

Genes (249): NFATC2 PRDM1 MYF5 TWIST2 CLOCK SOX6 TRPS1 CUX1 BHLHE22 CREB3 TFAP2E PPARG THAP1 PRDM15 NFATC1 IRF8 SPDEF SP3 GATA1 TFCP2L1 PLAGL1 IRF1 KLF10 SMAD4 STAT1 GFI1 RARG GATA6 ZFP57 FIGLA THRB FOXP2 BACH2 GLI3 IKZF3 KLF16 SOX18 KLF12 SOX11 STAT2 TCF7L2 KLF4 KLF15 PRDM5 HOXB9 MNT HEY1 XBP1 HLF JUNB HOXC9 HES1 KLF17 HSF1 RREB1 BACH1 TGIF2 RFX3 SP4 SOX4 TCF4 ERG PKNOX1 ZEB1 HIC2 ZBTB7B RFX1 LEF1 MEF2D EGR2 HOXB4 NFIX RELB NR1D1 RORA EBF1 ELF2 IRF5 RFX5 CREB5 RUNX1 TCF21 HES6 GLIS3 HEY2 ZKSCAN1 CUX2 NR3C1 CREB1 GLIS2 MSANTD3 NR5A1 RXRB SREBF1 HOXC10 AR ZFX MAFB SPI1 EGR3 GATA2 E2F1 REST GATA4 EGR1 RXRA NFE2L2 IRF9 ESRRA YY1 GATA3 MITF NRF1 ATF6 ZBTB6 NFKB2 SP2 HIF1A NR6A1 MAFK EBF3 ZKSCAN5 NR4A2 JUN PKNOX2 ESR2 FOS NFIB PRDM4 KLF11 RELA MYC KLF13 ESR1 FOXK2 HOXD10 NR2F6 SOX5 IRF3 TCF12 FOXK1 POU2F2 NR2E1 MAFG GLI2 KLF9 PROX1 MAX MLXIP MAFF SRF DLX5 NR1D2 E2F8 MSC SNAI2 MAF NFATC3 FOXO1 TCF3 TCF7 ZBTB33 SMAD2 SOX17 MAZ PBX2 BCL6B MYCN BCL6 JDP2 VEZF1 IRF2 E2F7 USF2 OSR1 RARA E2F2 NR2F1 ZFP14 SP1 RARB PLAGL2 KLF5 PBX3 TFE3 IRF4 ZBTB7A ARNT SNAI1 PBX1 TFDP1 RFX2 RUNX2 PAX2 TFAP4 ZBTB7C ZBTB18 CEBPD USF1 ONECUT2 WT1 MLX GLI1 ETS1 E2F4 NPAS2 KLF7 PLAG1 JUND TEAD1 TCF7L1 HNF1B ELF1 BHLHA15 NR3C2 IRF7 YY2 TGIF1 CTCF MTF1 FOSL2 REL FOXP1 E2F6 ZBTB14 TBX3 E2F3 PATZ1 EHF OSR2 HINFP CREB3L4 GMEB1 MZF1 PRDM9 NFKB1 MEIS1 MXI1 ELF5 SREBF2 MYBL2 MLXIPL TWIST1 NFYA NFIC PPARD CREB3L2 ZSCAN29 ZKSCAN3
Column: pnas.2411977122.sd03.xlsx-TFmotifs_EstrusCycle-Unnamed_0

Paper: PMC11848299
